Paper: PMC7500108
Source: Rummagene, which extracts columns of genes from supplementary tables. Genes are given as human symbols even where the study used another organism, and not in the table's order.

Column: oncotarget-11-3443.nxml--GENE
Caption: likely an immunological component to NTP+TPZ therapy since many immune response genes are upregulated (**Table 1**)  Classification of genes demonstrated to be upregulated or downregulated by NTP+TPZ in the categories of apoptosis, oxidative stress, migration, and immune responseApoptosisABLIM3AKR1C3ANGPTL7BIRC3CAMTA2CEACAM1CTLA4CXCL1CXCR7FGF9FLNCGADD45AGJB2IL1BIL6IL11IL12AITGB8KRT17MFAP4MMP10PTGS2RRM2BSOD2SOD3TNFRSF1BZC3H12A
Genes (27): IL11, GJB2, TNFRSF1B, FGF9, CXCL1, ITGB8, BIRC3, MFAP4, ANGPTL7, ACKR3, FLNC, RRM2B, GADD45A, ZC3H12A, CEACAM1, IL12A, IL1B, KRT17, CAMTA2, ABLIM3, IL6, SOD2, PTGS2, SOD3, MMP10, AKR1C3, CTLA4
